Gene lists read by software from the paper's tables and supplementary files (Rummagene). Names were converted to human gene symbols, whatever the organism studied; row order is not kept.

Genes (17): KCNQ5 MYBPC3 MYH7 MYL2 MYL3 MYL4 MYO18B MYO1B NPPA NPPB PLN SCN5A SLC8A1 SLC8A3 TNNC1 TNNT2 TTN
Column: mmc1.pdf-1-Unnamed_0; mmc2.pdf-9-Unnamed_0

Genes (17): ATOX1 BNIP3 CAV1 CCT5 CYBA DNAJA4 GPX4 HSPB2 NQO1 OXR1 PRDX1 PRDX2 PRDX3 PRDX5 SOD2 SOD3 TXNIP
Column: mmc1.pdf-3-Gene; mmc2.pdf-11-Gene

Genes (18): CANX CCT2 DDAH2 EMC10 GPX7 HSP90AA1 HSPA8 HSPA9 HSPE1 NDUFA13 NDUFAF2 NDUFS1 NDUFS3 NNT SCARA3 SERPINH1 TCP1 UCP2
Column: mmc1.pdf-4-HSPD1; mmc2.pdf-12-HSPD1

Paper: PMC10937107
